Paper: PMC11900815
Source: Rummagene, which extracts columns of genes from supplementary tables. Genes are given as human symbols even where the study used another organism, and not in the table's order.

Column: ijbsv21p2296s1.pdf-0-Antibodies
Genes (5): ACOT11, ALOX5, CYP2J2, GAPDH, LCOR
